Paper: PMC2974936
Source: Rummagene, which extracts columns of genes from supplementary tables. Genes are given as human symbols even where the study used another organism, and not in the table's order.

Column: 11689_2010_9063_MOESM1_ESM.doc-2-NVMSD_ALL_1
Caption: were used to develop the current motor-speech phenotypes and are available in Supplemental Table **1**  (DOC 546 kb)
Genes (111): ABL2 ACE ALDH3A1 ALDH3A2 ASIC2 ATOH1 BECN1 C6 C7 C9 CAMK2A CCR7 CDK5R1 CDX1 CISD2 CREBBP CRHR1 DGKE DPYSL3 ERBB2 FASLG FLII GDNF GFAP GH1 GHR GIT2 GLRA1 GRID2 GRIN2A GZMA GZMK HCN1 HDAC1 HMOX2 HOXB1 HOXB2 HOXB8 HPGDS HPSE HTR4 IL6ST ISL1 ITGA1 ITGA2 ITGB3 KCNAB1 KSR1 LAMC1 LHX4 LIFR LLGL1 LMX1A MAP2K4 MAP3K1 MAPK10 MAPK7 MAPT MME MPO MPRIP NCF2 NEUROD2 NF1 NFKB1 NGFR NKX6-1 NME1 NOG NOS2 NPEPPS NSF NTN3 OMG PBX1 PDGFRB PECAM1 PLA2G4A PMP22 POU4F3 PPM1L PPP1R1B PPY PRKAA1 PTGER4 PTGS2 PYY RAB11FIP4 RARA RGS9 RPS6KB1 RXRG SELE SERPINC1 SLC1A3 SLC6A4 SNCA SPINK5 SPP1 SSH2 SYNPO THRA TNR TRAP1 TRPV2 UBB ULK2 UNC5C VTN WNT3 WNT9B

Column: 11689_2010_9063_MOESM1_ESM.doc-3-NVMSD_C_1
Caption: were used to develop the current motor-speech phenotypes and are available in Supplemental Table **1**  (DOC 546 kb)
Genes (42): ABCG1 ADRA2C ASPNAT BACE2 BST1 CBS CCKAR CD38 COL18A1 CRMP1 DRD5 DSCAM EVC2 FAM114A1 FAM184B FGF2 FGFR3 HTT IL2 ITGB2 LGI1 MSX1 MX1 MX2 PCBP3 PGM2 PKNOX1 PPARGC1A PPP2R2C PROM1 RAB28 RBPJ SLC2A9 SLIT2 SOD3 SORCS2 STIM2 TLR10 TLR6 TRPM2 WFS1 ZCCHC4
